Paper: PMC12183346
Gene lists read by software from the paper's tables and supplementary files (Rummagene). Names were converted to human gene symbols, whatever the organism studied; row order is not kept.

Column: JEX2-4-e70059.nxml-TABLE_1-Marker
Genes (76): ACE ACTN1 ADIPOQ ALDOA ARG1 ASGR1 ASGR2 ATP1A3 ATP2A1 CA3 CAMK2A CAV3 CKAP4 CLRN3 CNP CPT1B CSPG4 CX3CR1 CYP2E1 DES DNM1L DPP6 ENO3 FABP1 FABP4 FTH1 GAP43 GCNT3 GDI1 GFAP GGT5 GJA1 GPA33 GPM6A ITGA8 ITGAM L1CAM LAMP2 LCP1 LDB3 LRP1 MOG MYH6 NCAM1 NLGN3 PGM1 PIGY PKM PLCB3 PLIN1 POSTN PPARG PSD2 RAD23A REG4 SCGB1A1 SFTPB SFTPC SFTPD SGCA SLC1A2 SLC1A3 SLC22A2 SLC27A5 SLC3A1 SLC44A1 SNAP25 SPARC STEAP4 STK25 STXBP1 SYP SYT1 TMEM119 UCHL1 XIRP2
